Source: Rummagene, which extracts columns of genes from supplementary tables. Genes are given as human symbols even where the study used another organism, and not in the table's order.

Genes (103): ABCC1, ADAMTS1, AGPS, AKAP9, ALG8, ANO6, ARF6, ARL6IP6, ATP13A3, ATP6V1A, BRD4, CEP135, CEP350, CIT, CLIP4, CUL2, CYB5B, DCAF7, DDX10, DNMT1, DPY19L1, EDEM3, EIF4E2, ELOC, ERGIC1, ERMP1, ERO1B, ERP44, ETFA, EXOSC2, FAM8A1, FBN1, FKBP15, FYCO1, GCC1, GGCX, GHITM, GOLGA3, GOLGB1, HDAC2, HECTD1, HOOK1, HS2ST1, HYOU1, IDE, IMPDH2, ITGB1, LARP4B, LOX, MAP7D1, MARK1, MARK3, MEPCE, MIB1, MIPOL1, MRPS25, MYCBP2, NDFIP2, NEK9, NSD2, NUP210, PABPC1, PKP2, PLEKHA5, PLEKHF2, POFUT1, POGLUT3, POLA1, POR, PRIM2, PRKAR2A, PRRC2B, PTBP2, RAB10, RAB14, RAB1A, RAB2A, RBX1, RDX, RETREG3, SCARB1, SLC30A6, SLC30A7, SLC30A9, SNIP1, SPART, SRP19, SUN2, TAPT1, TBKBP1, TIMM8B, TIMM9, TMED5, TOMM70, TOR1AIP1, TRIM59, TSLIG3A, UPF1, VPS39, WASHC4, WFS1, ZC3H18, ZDHHC5
Column: 41598_2021_89605_MOESM8_ESM.xlsx-Sheet1-Supplementary_Table_7_103_host_proteins_interacting_with_viral_proteins_could_be_targeted_by_enoxacin-induced_miRNAs
Caption: Our analysis revealed that enoxacin-upregulated miRNAs could target 103 of these 321 proteins (Table **S7**)  Supplementary Table S7

Genes (666): AASDHPPT, ABCB1, ABCC1, ACER2, ACOT9, ACTA1, ADAM10, ADGRE2, ADIPOR2, ADO, AGO1, AGO4, AKAP9, AKR1C3, AKT1, AKT3, ALDH16A1, ALDH9A1, ALG14, ALG3, AMFR, AMMECR1, ANKRD13C, ANKRD46, AP2B1, AP3M1, AP3S2, AP5Z1, APC, AQP6, ARHGAP10, ARIH1, ARL8B, ARMCX3, ARPIN-AP3S2, ARSJ, ASPNAT, ATG12, ATG2B, ATM, ATP2A2, ATP6V1G1, ATXN1, ATXN1L, AXL, B4GALT1, B4GALT3, BACE1, BBS4, BCL2, BCL2L11, BCL2L2, BECN1, BGLAP, BICD1, BID, BMAL2, BMF, BMPR2, BNIP2, BRCA1, BRCA2, BRD1, BTBD7, BTF3, BTN3A3, C11orf24, C1orf21, C21orf91, C2orf69, C5orf34, CAB39L, CABYR, CADM1, CALD1, CALU, CAMTA1, CAPRIN2, CASP3, CASP7, CASP8, CAT, CAV1, CBX2, CCL2, CCL8, CCNA2, CCND1, CCNG1, CCNT2, CCT6A, CD59, CDC20, CDC23, CDC25A, CDC42, CDH1, CDK4, CDK5R1, CDK6, CDKN1C, CDKN2A, CDV3, CEMIP2, CEP85, CFAP263, CFLAR, CHAF1A, CHTOP, CIT, CKAP5, CLDN1, CLDN23, CLIC1, CLTC, CNEP1R1, CNOT4, CNOT9, COIL, COL10A1, COL3A1, COL4A1, COL4A2, COL5A2, COL7A1, COPS6, CPEB3, CPEB4, CPOX, CPT2, CRIM1, CRX, CRYBG1, CSF1R, CSGALNACT2, CTNNBIP1, CTPS1, CUL5, CUX1, CXCL8, CYP7A1, DAPK1, DAXX, DAZAP2, DCAF12, DCBLD2, DDAH1, DDI2, DDRGK1, DDX10, DDX3X, DDX5, DDX6, DENND1A, DENND2C, DIABLO, DICER1, DIDO1, DIRAS3, DISC1, DKK2, DNAJB11, DNAJC27, DNAJC5, DNM1L, DNMT1, DOCK3, DOCK5, DOLK, DRAM1, DSC2, DUSP1, DUSP2, DUSP5, DYNC1H1, DYNC1LI2, DYRK3, E2F1, E2F5, ECHDC1, ECI1, EDC3, EDEM3, EEF1A1, EGLN3, EGR2, EIF2AK1, EIF2S1, EIF3G, EIF4E2, EIF4G2, ELF4, ELOA, EMSY, ENPP2, ENTPD1, EPB41L2, EPHA4, ERCC6L, ERGIC2, ERLIN1, ESRP1, ETFA, ETS1, FADD, FANCI, FAS, FASLG, FAU, FBN1, FBXL20, FBXO3, FBXW2, FEM1B, FERRY3, FGA, FGG, FICD, FJX1, FLNA, FMN1, FMNL3, FMO4, FNDC3B, FNDC9, FOS, FOXO1, FOXO3, FRS2, FRZB, FSD1L, FUBP1, FUT8, FZD9, GALNT7, GANAB, GAPDH, GATA3, GBF1, GDF5, GGA3, GID4, GJA1, GLOD4, GLRX3, GOLGA4, GOLGA8B, GRAMD4, GRM7, GSK3B, GTF2E1, H2AC16, H2AC17, H2AC4, H2AC6, H2BC12, H3C4, H4C15, HDAC1, HDAC2, HERC1, HES1, HEXIM1, HIF1A, HIVEP1, HK2, HMGA2, HMGCR, HMGCS1, HSD17B10, HSP90AA1, HSPA1B, IARS1, ICAM1, IFITM1, IGDCC4, IGF1R, IL13, IL2, IL6, IL6R, IL7, ILF2, IMPDH1, IMPDH2, INPP5F, INSIG1, INTS10, IRAK1, ITGA6, ITGB1, ITPR1, KAT2B, KDM4A, KDM5B, KIF20A, KIF22, KIF27, KIF5C, KIT, KLF4, KLHDC10, KLHDC8B, KLHL27, KMT5C, KPNA2, KPNA5, KSR1, LAMC2, LAMP1, LDHB, LEF1, LEMD3, LIMS1, LRIG3, LRP6, LYN, MAFB, MAGEA12, MAGEA2, MAGEA3, MAGEA6, MAP1B, MAP3K14, MAPK9, MAPRE1, MARS2, MATR3, MAVS, MBD2, MCL1, MECP2, MEF2C, MEIS1, MEPCE, MFSD8, MIEF1, MIF, MKNK2, MLF1, MMP2, MMP24, MOAP1, MORC3, MORF4L1, MORF4L2, MRPL2, MSL3, MT-ATP6, MT-CO2, MT-CYB, MTA2, MTMR9, MTRFR, MTUS1, MUC21, MXD1, MYB, MYC, MYCBP2, MYO1D, MYRF, MZF1, NAA20, NAP1L1, NARS1, NASP, NAV3, NBEA, NCAPG, NCOA3, NCSTN, NDC1, NDE1, NDUFAF3, NEMP1, NEUROG1, NFIA, NFKB1, NFYA, NHLRC3, NKAPD1, NKX3-1, NMI, NOTCH1, NOTCH2, NPNT, NSD3, NSUN5, NT5E, NTRK3, NUDT3, NUGGC, OGA, OTUD3, PAFAH1B1, PAK1, PARP16, PAXX, PBRM1, PBX2, PCBP2, PCDH9, PDGFB, PDGFRB, PDS5B, PDZD8, PEA15, PEG10, PEX19, PEX5, PFKFB2, PGAP6, PGRMC1, PHLPP2, PHTF1, PIAS3, PIK3CD, PIK3R1, PJA2, PKDCC, PKNOX1, PKP2, PLA2G2D, PLAG1, PLAUR, PLPP6, POFUT3, PON2, POR, POU4F2, PPARG, PPP1CA, PPP1R13B, PPP1R15B, PPP2R2A, PPP3R1, PPP6C, PPP6R3, PPRC1, PRKAR1A, PRKCE, PRNP, PRORP, PRRC2C, PRSS22, PSMD10, PTEN, PTGR3, PTPDC1, PTPN13, PURG, PUS7, PWP2, R3HDM4, RAB11FIP4, RAB12, RAB22A, RAB3GAP1, RAB40C, RAB5A, RABL2A, RABL2B, RACGAP1, RAD21, RAD51, RAI14, RASA1, RB1, RBL2, RBM10, RBM12B, RBP2, RBSN, REL, REST, REV1, RHO, RLF, RLIM, RNF138, RNF4, RNF44, RNFT1, RNGTT, RORA, RP2, RPAIN, RPL15, RPL21, RPL7A, RPL9, RPRD1A, RPS2, RPS4X, RPS6KA5, RPS6KB1, RPS7, RPS8, RRAGA, RRAGD, RRM1, RRM2, RRN3, RRP1B, RSPRY1, RTF2, RUFY3, RUNX2, S100B, SALL3, SAMTOR, SANBR, SAP30, SAPCD2, SAR1A, SARAF, SAT1, SCARB1, SDR42E1, SEC31A, SELE, SIRT1, SIRT2, SLAIN1, SLC10A7, SLC12A4, SLC19A2, SLC20A1, SLC25A32, SLC35G2, SLC39A10, SLC4A7, SLC61A1, SMAD3, SMAD4, SMAD7, SMARCA4, SMARCA5, SNAI1, SNTB2, SNX17, SNX24, SOCS1, SOCS4, SOCS6, SOD2, SORT1, SOX11, SOX2, SP4, SPEN, SPG11, SPP1, SPRTN, SPRY2, SREK1IP1, SRRM2, SSRP1, SSX2IP, STAG1, STAG2, STAT1, STAT2, STX3, SUOX, SURF4, SV2A, SYT1, TCEA2, TCEAL1, TCF7, TCL1A, TENT4B, TET1, TET2, TEX10, TGFB1, TGFBR1, TGFBR2, TGFBR3, THAP12, THAP2, THBS1, THEM6, TIAM1, TICAM2, TIMP3, TLCD3A, TMED5, TMEM160, TMEM183A, TMEM242, TMEM38B, TMTC3, TMUB1, TMUB2, TNF, TNFRSF10B, TNFRSF21, TNFSF10, TNPO1, TNRC18, TP53, TP53BP2, TPPP, TRAM2, TRAP1, TRIM59, TRIM68, TRRAP, TSHZ3, TSLIG1, TSN, TUBB4B, TUSC2, TWF1, TXLNA, TXNDC15, TXNIP, UBE2C, UBIAD1, UBR5, UBTD2, UBXN2B, UHRF1, ULBP2, UPF2, USP10, USP28, USP34, USP38, USP47, VCF1, VEGFA, VPS13C, VPS26A, WASHC5, WASL, WDR11, WFS1, XK, XPO1, XPR1, XRCC5, YBX3, YOD1, YTHDC1, YWHAZ, ZBTB10, ZBTB4, ZBTB5, ZBTB8B, ZC3H18, ZDHHC6, ZFP64, ZFYVE16, ZNF200, ZNF443, ZNF511, ZNF556, ZNF578, ZNF585B, ZNF611, ZNF625, ZNF644
Column: 41598_2021_89605_MOESM6_ESM.xlsx-Sheet1-Supplementary_Table_5_Union_of_predicted_and_validated_genes_targeted_by_enoxacin-induced_miRNAs
Caption: 3893 genes were predicted to be targeted by enoxacin-upregulated miRNAs in the lung (Table **S5**)  Supplementary Table S5

Genes (13): CSNK2A2, CSNK2B, DDX21, G3BP1, G3BP2, LARP1, MOV10, PABPC1, PABPC4, RRP9, SNIP1, TSLIG3A, UPF1
Column: 41598_2021_89605_MOESM7_ESM.xlsx-Interacting_proteins-Unnamed_0
Caption: used the BioGRID database to obtain human proteins that interact with SARS-CoV-2 proteins (Table **S6**)  Supplementary Table S6

Genes (6): AP3B1, BRD2, BRD4, CWC27, SLC44A2, ZC3H18
Column: 41598_2021_89605_MOESM7_ESM.xlsx-Interacting_proteins-Unnamed_1
Caption: used the BioGRID database to obtain human proteins that interact with SARS-CoV-2 proteins (Table **S6**)  Supplementary Table S6

Genes (28): AAR2, AASS, ACADM, AKAP8L, ANO6, ATP6V1A, COQ8B, ETFA, FAM8A1, FASTKD5, GGCX, INTS4, PITRM1, PMPCA, PMPCB, PSMD8, REEP5, REEP6, RTN4, SAAL1, SLC25A21, SLC30A7, SLC30A9, STOM, TARS2, TUBGCP2, TUBGCP3, YIF1A
Column: 41598_2021_89605_MOESM7_ESM.xlsx-Interacting_proteins-Supplementary_Table_6_Human_proteins_that_interact_with_SARS-CoV-2_proteins_obtained_from_BioGRID_database
Caption: used the BioGRID database to obtain human proteins that interact with SARS-CoV-2 proteins (Table **S6**)  Supplementary Table S6

Genes (8): ALG5, ARL6IP6, CLCC1, HMOX1, SUN2, TRIM59, VPS11, VPS39
Column: 41598_2021_89605_MOESM7_ESM.xlsx-Interacting_proteins-Unnamed_3
Caption: used the BioGRID database to obtain human proteins that interact with SARS-CoV-2 proteins (Table **S6**)  Supplementary Table S6

Genes (45): ADAM9, ADAMTS1, CHPF2, CISD3, COL6A1, DNMT1, EDEM3, EMC1, ERLEC1, ERO1B, ERP44, FBXL12, FKBP10, FKBP7, FOXRED2, GDF15, GGH, HS6ST2, HYOU1, IL17RA, INHBE, ITGB1, LOX, NEU1, NGLY1, NPC2, NPTX1, OS9, PCSK6, PLAT, PLD3, PLEKHF2, PLOD2, POFUT1, POGLUT2, POGLUT3, PUSL1, PVR, SDF2, SIL1, SMOC1, STC2, TM2D3, TOR1A, UGGT2
Column: 41598_2021_89605_MOESM7_ESM.xlsx-Interacting_proteins-Unnamed_6
Caption: used the BioGRID database to obtain human proteins that interact with SARS-CoV-2 proteins (Table **S6**)  Supplementary Table S6

Genes (11): BAG5, CHMP2A, CSDE1, DCTPP1, DPH5, MARK1, MARK2, MARK3, NHERF1, PTBP2, TOMM70
Column: 41598_2021_89605_MOESM7_ESM.xlsx-Interacting_proteins-Unnamed_7
Caption: used the BioGRID database to obtain human proteins that interact with SARS-CoV-2 proteins (Table **S6**)  Supplementary Table S6

Genes (26): ABCC1, ACAD9, ALG8, BCS1L, CIMAP3, DPY19L1, ECSIT, ERMP1, F2RL1, FAR2, GHITM, GPAA1, NDFIP2, NDUFAF1, NDUFB9, NLRX1, PIGS, RETREG3, SCAP, SLC30A6, TAPT1, TMED5, TMEM39B, TMEM97, UBXN8, WFS1
Column: 41598_2021_89605_MOESM7_ESM.xlsx-Interacting_proteins-Unnamed_8
Caption: used the BioGRID database to obtain human proteins that interact with SARS-CoV-2 proteins (Table **S6**)  Supplementary Table S6

Genes (9): CUL2, ELOB, ELOC, MAP7D1, PPT1, RBX1, THTPA, TIMM8B, ZYG11B
Column: 41598_2021_89605_MOESM7_ESM.xlsx-Interacting_proteins-Unnamed_9
Caption: used the BioGRID database to obtain human proteins that interact with SARS-CoV-2 proteins (Table **S6**)  Supplementary Table S6

Genes (7): COLGALT1, PKP2, POLA1, POLA2, PRIM1, PRIM2, SH2D3A
Column: 41598_2021_89605_MOESM7_ESM.xlsx-Interacting_proteins-Unnamed_11
Caption: used the BioGRID database to obtain human proteins that interact with SARS-CoV-2 proteins (Table **S6**)  Supplementary Table S6

Genes (7): EIF4E2, FKBP15, GIGYF2, POR, RAP1GDS1, SLC27A2, WASHC4
Column: 41598_2021_89605_MOESM7_ESM.xlsx-Interacting_proteins-Unnamed_12
Caption: used the BioGRID database to obtain human proteins that interact with SARS-CoV-2 proteins (Table **S6**)  Supplementary Table S6

Genes (8): ALG11, DNAJC11, IDE, NUP210, PRSS57, TIMM10, TIMM10B, TIMM9
Column: 41598_2021_89605_MOESM7_ESM.xlsx-Interacting_proteins-Unnamed_13
Caption: used the BioGRID database to obtain human proteins that interact with SARS-CoV-2 proteins (Table **S6**)  Supplementary Table S6

Genes (30): ACSL3, AGPS, COMT, CYB5B, CYB5R3, DCAKD, DNAJC19, FAM162A, GNB1, GNG5, HS2ST1, LMAN2, MOGS, NAT14, NDUFAF2, PTGES2, QSOX2, RAB10, RAB14, RAB18, RAB1A, RAB2A, RAB7A, RAB8A, RALA, RHOA, SCARB1, SCCPDH, SELENOS, TOR1AIP1
Column: 41598_2021_89605_MOESM7_ESM.xlsx-Interacting_proteins-Unnamed_16
Caption: used the BioGRID database to obtain human proteins that interact with SARS-CoV-2 proteins (Table **S6**)  Supplementary Table S6

Genes (23): AATF, ATE1, CCDC86, DDX10, EXOSC2, EXOSC3, EXOSC5, EXOSC8, HECTD1, MEPCE, MPHOSPH10, MRPS2, MRPS25, MRPS27, MRPS5, NARS2, NGDN, NOL10, NSD2, SEPSECS, SRP19, SRP54, SRP72
Column: 41598_2021_89605_MOESM7_ESM.xlsx-Interacting_proteins-Unnamed_17
Caption: used the BioGRID database to obtain human proteins that interact with SARS-CoV-2 proteins (Table **S6**)  Supplementary Table S6

Genes (15): DCAF7, EIF4H, FBLN5, FBN1, FBN2, GTF2F2, MAT2B, MIB1, NEK9, NUP214, NUP54, NUP58, NUP88, SPART, ZNF503
Column: 41598_2021_89605_MOESM7_ESM.xlsx-Interacting_proteins-Unnamed_18
Caption: used the BioGRID database to obtain human proteins that interact with SARS-CoV-2 proteins (Table **S6**)  Supplementary Table S6

Genes (5): AP2A2, AP2M1, ERGIC1, GFER, GRPEL1
Column: 41598_2021_89605_MOESM7_ESM.xlsx-Interacting_proteins-Unnamed_19
Caption: used the BioGRID database to obtain human proteins that interact with SARS-CoV-2 proteins (Table **S6**)  Supplementary Table S6

Genes (19): AKAP8, BCKDK, LARP4B, MYCBP2, PDZD11, PLEKHA5, PPIL3, PRRC2B, RBM41, RIPK1, SBNO1, SLU7, TCF12, TYSND1, UBAP2, UBAP2L, USP54, ZC3H7A, ZNF318
Column: 41598_2021_89605_MOESM7_ESM.xlsx-Interacting_proteins-Unnamed_21
Caption: used the BioGRID database to obtain human proteins that interact with SARS-CoV-2 proteins (Table **S6**)  Supplementary Table S6

Genes (36): AKAP9, CDK5RAP2, CENPF, CEP112, CEP135, CEP350, CEP68, CIT, CLIP4, CNTRL, ERC1, FYCO1, GCC1, GCC2, GOLGA2, GOLGA3, GOLGB1, GORASP1, GRIPAP1, HOOK1, JAKMIP1, MIPOL1, NIN, NINL, PCNT, PDE4DIP, PRKACA, PRKAR2A, PRKAR2B, RDX, TBK1, TBKBP1, TLE1, TLE3, TLE5, USP13
Column: 41598_2021_89605_MOESM7_ESM.xlsx-Interacting_proteins-Unnamed_22
Caption: used the BioGRID database to obtain human proteins that interact with SARS-CoV-2 proteins (Table **S6**)  Supplementary Table S6

Paper: PMC8119475
